Paper: PMC13512179
Gene lists read by software from the paper's tables and supplementary files (Rummagene). Names were converted to human gene symbols, whatever the organism studied; row order is not kept.

Column: v1.xml-Table_6-Gene_Names
Genes (19): APEX1, DDB1, FEN1, INTS3, MGMT, MRE11, MTREX, PARP1, PPP1CA, PRPF19, RFC2, RFC4, RPA1, SAMHD1, SF3B5, TP53BP1, TRIM28, UBE2N, USP7

Column: v1.xml-Table_7-Gene_Names
Genes (13): ATP2A2, ERO1A, ERP29, HMOX1, HSP90AA1, HSPB1, HYOU1, PHB2, SLC25A4, SLC25A5, SQSTM1, VCP, VDAC1

Column: v1.xml-Table_8-Gene_Names
Genes (6): COL1A1, COL1A2, RPL10, RPS26, SDF4, SRI

Column: v1.xml-Table_9-Gene_Names
Genes (8): DNM2, HYOU1, NPTN, PHB1, PLXNB2, RALA, RRAS, TIMP1
